Paper: PMC10024845
Source: Rummagene, which extracts columns of genes from supplementary tables. Genes are given as human symbols even where the study used another organism, and not in the table's order.

Column: 12872_2023_3158_MOESM3_ESM.xlsx-Table_S3-Unnamed_7
Caption: above 10 MARGs. These 10 MARGs were significantly enriched in 22 KEGG pathways (Table **S3**)  Additional File: Table S3: All significantly enriched KEGG pathways
Genes (10): RGS19, CDKN2A, CASP1, CXCR4, CCR2, CTSB, SERPINA1, NLRC4, CTSD, BID
